Paper: PMC6585622
Source: Rummagene, which extracts columns of genes from supplementary tables. Genes are given as human symbols even where the study used another organism, and not in the table's order.

Column: CPT-105-625-s002.docx-0-Enzyme_transporter; CPT-105-625-s005.docx-0-Enzyme_transporter
Caption: Click here for additional data file
Genes (15): ABCG2, CYP1A2, CYP2B6, CYP2C19, CYP2C9, CYP2D6, CYP3A4, CYP3A5, DPYD, NAT2, SLCO1B1, TPMT, UGT1A1, UGT2B15, UGT2B17

Column: CPT-105-625-s004.docx-0-Enzyme_Transporter
Caption: Click here for additional data file
Genes (12): ABCG2, CYP1A2, CYP2C19, CYP2C9, CYP2D6, CYP3A4, CYP3A5, DPYD, NAT2, SLCO1B1, UGT1A1, UGT2B15

Column: CPT-105-625-s003.docx-0-Gene
Caption: Click here for additional data file
Genes (14): ABCG2, CYP1A2, CYP2B6, CYP2C19, CYP2C9, CYP2D6, CYP3A4, CYP3A5, DPYD, NAT2, SLCO1B1, TPMT, UGT1A1, UGT2B15

Column: CPT-105-625.nxml--Enzyme_transporter
Caption: PK ratio across all enzyme transporters (P = 0.34, mean effects shown in Table **2**)  Summary of age and genotype effects over all drugs classified according to the 16 polymorphic genes in drug transport and biotransformationMeanBCRPCYP1A2CYP2B6CYP2C19CYP2C8CYP2C9CYP2D6CYP3A4CYP3A5DPDMDR1NAT2OAT1, OAT3OATP1B1OCT1TPMTUGT1A1UGT2B15
Genes (14): CYP1A2, CYP2B6, CYP2C19, CYP2C9, CYP2D6, CYP3A4, CYP3A5, DPYD, NAT2, SLCO1B1, TPMT, UGT1A1, UGT2B15, UGT2B17
